Paper: PMC11787804
Gene lists read by software from the paper's tables and supplementary files (Rummagene). Names were converted to human gene symbols, whatever the organism studied; row order is not kept.

Column: peerj-13-18863-s004.xlsx-Sheet1-Symbol
Genes (427): RPS15A, MRPL49, PRKAR2A, WDR82, RPL18A, PABPC1, BACC1, PSMD11, PSMC2, NDUFB11, POLR2J, SUPT4H1, RPL8, RPS11, PPP1CA, NOP58, UQCRB, MRPS31, MRPS21, RPL35, ATP5F1A, UBA52, MRPL23, RPS27L, ATP5PO, PSMA1, PSMD2, POLR2L, ATP5PD, SNRPB, PAK4, RPL24, RPS9, SUPT5H, UTP11, UTP3, RPL19, LSM6, ACTN1, PRPF6, ANAPC2, CRNKL1, PRKAR1A, LSM5, RPL5, YWHAG, RPL21, EEF1A1, FCF1, U2AF2, RPL26, PPP2R1A, CCT8, RACK1, EEF2, UQCRFS1, MRPL27, MRPS33, PPP3R1, NDUFA8, SFN, BTF3, RPL39, PSMD14, RUVBL2, RPS29, NOP14, ATP5F1C, DHX16, H4C9, PSME1, ADRM1, GTF2F2, RPS4X, EIF4B, SNRPD3, RPL10A, RPL27A, CTTN, CTR9, RPS21, POLR2E, CWC15, RPN1, SNU13, PSMA5, RPS18, PRPF19, EIF4A1, PDCD11, RPL17, BOP1, PRPF38A, YWHAE, RPL29, HBA2, LAMA4, RPL13, MRPL38, MRPL54, TCP1, PES1, MRPS10, RPS7, PSMB2, LAMB1, LSM3, MRPL1, H3-4, RPL28, CHCHD1, PTCD3, EIF4A2, GNL2, DKC1, PPIL1, RPL14, RTF1, CDC37, NELFE, RPS23, RPS25, GNGT1, PSMB1, MRPL15, RPS27A, RPL13A, SPTAN1, RPS3, SLU7, KPNB1, RPL11, INO80C, RBM8A, RPS17, MRPL41, YWHAZ, ACTB, PPP2CB, EZR, RPLP0, PAF1, MRPL55, RPL10L, PSMD12, YWHAB, MRPL17, RPS15, NDUFA3, ATP5ME, RPL32, UTP6, MRPS11, RSL24D1, PSMC3, TAF10, EBNA1BP2, RPS5, RBBP7, RPS12, MRPL34, NOB1, RIOK1, PPP2R2A, KGD4, RPL7A, CWC27, H3C10, HNRNPK, UBE2S, SF3B4, RPL36A, RPL23, SRC, GTF2A1, HNRNPA1, NDUFAB1, RRP9, RPS24, HSPA8, NDUFB3, MRPL57, H2AC4, LAS1L, PSMD13, PNO1, MRPL11, RPS19, RPL9, POLR2C, PRKACB, ZYX, CLNS1A, SERBP1, RPS28, MRPS35, LAMA2, POLR2H, NDUFB2, MRPS12, RIOK2, ATP5MF, AURKAIP1, CCT3, BYSL, MAGOHB, WDR77, RPS27, PSMB4, NOP2, MT-ND6, MRPS26, TUBA1A, RPLP2, RPL30, MRPL3, ATP6V1D, PA2G4, UBB, HSP90AB1, PRPF4, PPP5C, KPNA1, PSMC1, SNRPA1, PSMA4, PSMC4, PPP1R9B, SNRPF, TAF4, YWHAQ, MRPL53, SNRPD1, GTF2A2, FBL, UBC, PSME3, BUD13, PSMD9, MRPS14, SMARCA4, RPLP1, NDUFB7, ATP6V1H, NGDN, GTF2F1, SNRNP70, CENPA, RPL26L1, GTPBP4, PPP2CA, RPS10, NHP2, RBMX2, H3C14, SMARCC1, LAMC3, PSMC6, USP39, RUVBL1, PSMD10, RNF113A, SMARCE1, NDUFS3, MRPS18C, MRPL18, PIK3R1, DDX46, RBBP5, RPL15, IK, DYNC1H1, MRPS6, ATP5F1E, SNW1, PSMD3, YWHAH, GAR1, CHRM1, WASL, EIF3B, SYF2, STIP1, EIF4G1, PRPF3, HBA1, SNRPB2, RPL38, HSPA1A, SYK, RPL27, ABCF1, PRPF40B, RPS16, ARRB1, RPL12, RPL31, TAF7, MFAP1, PSMD4, PTGES3, MRPL12, EIF2S1, RPL22, POLR3H, UQCRC2, MRPS34, YBX1, EIF1AX, CCT7, DDX23, RPS26, CCT5, TXNL4A, PCNA, NDUFS7, PSMD1, SNRPA, H3-3B, WDR3, UPF1, SUPT16H, RPL7, NDUFA1, MAGOH, RPS20, MRPS25, TAF5, RNPS1, RPL4, IMP4, DHX9, RPL34, HNRNPA0, CCT4, NDUFS2, TSR1, EPRS1, HMGB1, MRPS22, EIF3H, RPL36, GNB1, ERH, RPS2, NOP10, SSRP1, EIF5B, LSM4, DHX15, EIF3F, MRPL58, SNRPD2, UQCRQ, PSMC5, NEDD8, SNRPN, POLR2G, RPL6, SKP1, PPIE, ILK, MRPL44, HNRNPH1, MRPS9, RING1, UTP4, PSMA3, PPP1CC, CCT6A, RPS13, PSMD6, XAB2, SF3B2, GRB2, NOP56, NHERF1, SNRNP40, POLR2D, PRPF31, RPL3, RSL1D1, SMARCC2, RPL23A, RPL18, MRPL43, NDUFC1, SRRM2, RPL35A, HNRNPF, PSMD7, PPP1CB, PELP1, RPS6, ACTA1, SF3B6, PRMT5, VCL, MRPS15, CDC73, DDX5, EIF4A3, HNRNPD, EIF3A, RBBP4, NDUFS5, PWP2, RBM25, RPS14, RBX1, RPL37A, ZRSR2, AP2A1, MRPL10, RPS8, RPSA, RPS3A, WDR46, PRKAR1B, DAP3, RPL10, HSPA4, H2BC11, HSP90AA1, MRPL19, SRSF1, SF3B1

Column: peerj-13-18863-s004.xlsx-Sheet1-Display_Name
Genes (427): RPLP2, RPS24, CCT7, EBNA1BP2, TSR1, EIF3H, MRPS33, RPS14, PCNA, MRPL12, CHRM1, SPTAN1, PRMT5, RPS3, GTF2A2, PSMD2, SRSF1, MRPL1, PPP3R1, POLR2G, HBA2, NOP58, GRB2, EIF5B, RPL4, EIF3A, DKC1, YWHAG, PSMB4, RPS3A, CHCHD1, TAF7, HSP90AB1, NGDN, PSMB1, LAMC3, RPS2, RPS20, MRPL55, CTTN, PRKAR1A, ATP5PD, PAK4, PSMA1, PIK3R1, SRC, ADRM1, DDX23, ATP5F1E, HBA1, MRPL23, RPL23A, SNRPF, NDUFS2, CCT5, RPL19, RPL5, RPL31, TAF5, PSME1, EIF3F, HNRNPA0, HSPA1A, MRPL11, RPL12, RPS18, WDR3, LAMB1, RRP9, UQCRQ, SSRP1, PABPC1, PSMC2, BYSL, ERH, MFAP1, CENPA, RPS10, RPL32, UBA52, HSPA8, RBBP4, SNRPA, ATP6V1D, PPP2R1A, MRPL41, YWHAQ, IMP4, LSM5, RPS11, NHERF1, MRPS18C, LAS1L, SLU7, UBE2S, ATP5F1C, NDUFB11, UTP4, PSMA4, ANAPC2, GNL2, PRPF40B, PTCD3, PSMD13, PPP2R2A, PPP1R9B, ATP5MF, MRPS34, H3C13, DHX9, PSMC3, RBBP7, H3-3B, MRPS15, AP2A1, ACTB, UBB, NDUFS7, PSMA5, TAF10, EIF2S1, RPL10L, RPL36, SUPT4H1, UQCRC2, MRPS22, MRPS6, CCT4, CDC37, RPL35A, MRPL17, KPNB1, PPP1CC, SF3B2, YWHAZ, WDR46, PSMD11, ATP6V1H, RPS16, MRPS31, NDUFA3, SYF2, RACK1, ZYX, PSMC1, CTR9, RPS12, RPL26L1, EEF2, MRPL15, RPL37A, NOP56, MRPL38, MRPL53, CRNKL1, RPS9, ACTA1, POLR2C, RPS15, NDUFS3, GNGT1, PRPF4, SMARCC2, PA2G4, YWHAH, HNRNPH1, PWP2, GTF2F1, EIF4A2, HNRNPF, GNB1, ARRB1, ATP5F1A, RIOK1, WDR77, UTP3, PPIE, PES1, STIP1, RBX1, HSPA4, RPS4X, KGD4, PRPF38A, UPF1, RPL9, PSMD6, PSMD10, RPLP0, PAF1, EEF1A1, H4C6, PRPF3, PSMD4, FCF1, PSMD7, MAGOHB, RPS26, DDX5, BTF3, PTGES3, SF3B1, RTF1, UQCRB, NOP10, RPL7A, SKP1, POLR2D, PPP2CA, SFN, DHX16, POLR2J, DHX15, RPSA, RPL35, MRPS11, MRPS25, SNU13, CDC73, RPL27A, RPN1, RPL28, RPS7, SERBP1, PELP1, RPL30, ATP5PO, RPL23, MRPL58, RPL36A, MRPL34, PDCD11, HSP90AA1, ILK, BOP1, PSMD9, MRPS21, PRKAR1B, SYK, PSME3, GTF2A1, BUD13, SUPT16H, RSL24D1, TCP1, SRRM2, USP39, SMARCE1, EIF4A1, RPL10A, EPRS1, AURKAIP1, RPL18A, PSMA3, RPLP1, RPL39, SUPT5H, SNRPB2, RPS25, RPS8, RPL27, MRPL10, SF3B4, RPS19, YWHAE, YWHAB, NDUFB7, UTP6, PPP2CB, PNO1, PRKAR2A, HMGB1, MRPL43, RNF113A, ATP5ME, ABCF1, MRPL3, RPL38, RPL21, NOP14, PPP1CA, NDUFA1, SNRPB, LSM6, PSMD3, RPL10, INO80C, NHP2, MRPL18, IK, RPL26, HNRNPK, MRPL19, NOB1, RPL7, UTP11, FBL, RING1, CLNS1A, CWC27, SNRNP70, RPL13, ZRSR2, RPS23, PPIL1, PRPF19, RBM25, WASL, SMARCA4, VCL, RNPS1, POLR2E, POLR3H, RPL14, HNRNPA1, UBC, HNRNPD, U2AF2, XAB2, H2BC11, EIF4G1, RBBP5, RPS13, WDR82, LSM4, LAMA4, POLR2H, DYNC1H1, RPS27, PSMD12, KPNA1, RUVBL2, RPL34, RBM8A, GTPBP4, NDUFC1, PPP1CB, SNW1, MRPS9, EZR, NEDD8, MRPL27, ACTN1, SF3B6, PSMD1, CCT3, RPL17, RPS27L, H3-4, SNRPN, RBMX2, PPP5C, LSM3, NOP2, RPL22, PSMC5, RUVBL1, MRPS26, RPL18, RPS27A, RPL8, RPS21, RPS17, EIF3B, MRPL57, SNRPD3, RIOK2, MRPL49, SNRPA1, BACC1, MRPS10, CCT8, TUBA1A, SNRPD1, TAF4, PRPF31, EIF4B, CWC15, UQCRFS1, SMARCC1, RPS6, RPL6, MRPL44, LAMA2, MRPL54, PSMD14, RSL1D1, NDUFB3, NDUFB2, NELFE, MRPS35, DDX46, NDUFS5, RPS5, PSMC4, RPL15, SNRPD2, RPS29, RPL29, PRPF6, RPL3, EIF4A3, CCT6A, MRPS12, MRPS14, EIF1AX, GTF2F2, TXNL4A, RPL24, PSMC6, RPS15A, POLR2L, MT-ND6, PRKACB, PSMB2, RPS28, NDUFAB1, H2AC8, RPL13A, MAGOH, NDUFA8, DAP3, YBX1, GAR1, H3C12, SNRNP40, RPL11
